Paper: PMC11130942
Source: Rummagene, which extracts columns of genes from supplementary tables. Genes are given as human symbols even where the study used another organism, and not in the table's order.

Column: fped-12-1326489.nxml-Table_3-Gene
Genes (12): MAGT1 XIAP ITK STX11 PRF1 AP3B1 RAB27A SH2D1A UNC13D STXBP2 LYST NLRC4
